Paper: PMC10865399
Source: Rummagene, which extracts columns of genes from supplementary tables. Genes are given as human symbols even where the study used another organism, and not in the table's order.

Column: mmc1.pdf-32-Unnamed_0
Genes (66): ACAN, ALCAM, BGN, CA3, CADM2, CHRM2, CNTNAP2, COL11A1, COL11A2, COL25A1, COL2A1, COL4A1, COL9A1, COL9A2, COL9A3, COLEC12, CYBA, CYP1B1, DIAPH3, EDNRB, EGFL7, FBN2, FLRT2, FOS, FOXC1, FOXC2, FOXD1, FRZB, FSTL5, HOPX, HSP90B1, IER2, IFI6, JUNB, LRP2, MARCKS, MCAM, MIA, MPZ, NKD1, NOG, NR2F1, PERP, PLEKHB1, RAB3B, S100A6, SCRG1, SEMA3C, SERPINE2, SFRP5, SHH, SIX1, SORBS2, SOX9, SPOCK3, SPP1, TAGLN2, TBXT, TCF15, TNFRSF11B, TSPAN7, TUBB6, TWIST1, UCHL1, VAMP5, VIM
